Paper: PMC11032311
Source: Rummagene, which extracts columns of genes from supplementary tables. Genes are given as human symbols even where the study used another organism, and not in the table's order.

Column: 41392_2024_1792_MOESM1_ESM.docx-0-Gene
Genes (33): CD27 TXNIP BACH2 TCF7 FOXP1 CD28 KLRD1 CX3CR1 EOMES IL2 TBX21 ID3 IL7R LYAR LTB NKG7 LEF1 GZMA SELL GZMM GNLY GZMB KLRG1 FCRL6 GZMH PRF1 IFNG FCGR3A GZMK CD7 FGFBP2 ID2 CCR7

Column: 41392_2024_1792_MOESM1_ESM.docx-0-Gene_1
Genes (34): FOXM1 MCM4 FEN1 CCND1 AURKA CCNB1 MCM5 PCNA MYBL2 HMGB2 LAG3 CST7 PRDM1 CTLA4 MKI67 CCNE1 PDCD1 TYMS DEK ZWINT BUB1 TOP2A LAYN TOX MCM3 ITGAE MCM2 H2AZ1 PLK1 ENTPD1 E2F1 HAVCR2 MCM6 TIGIT
